Paper: PMC3564263 (part 3 of 5)
Gene lists read by software from the paper's tables and supplementary files (Rummagene). Names were converted to human gene symbols, whatever the organism studied; row order is not kept.

Column: msb201265-s6.xlsx-Sheet1-MC_up
Caption: Supplementary File S5
Genes (1553): AARD, AASDH, ABCC1, ABCC2, ABCF2, ABL2, ABO, ABTB2, ABTB3, ACAT1, ACBD3, ACBD5, ACCSL, ACER1, ACER3, ACOT7, ACSL1, ACY1, ADAM33, ADAMTS19, ADAMTSL1, ADAMTSL4, ADARB1, ADAT3, ADCK5, ADCY2, ADCY7, ADH7, ADM, ADPRH, AEBP2, AEN, AFG2A, AHCTF1, AHCYL2, AHNAK, AIDA, AIFM1, AKAP13, AKAP8L, AKAP9, AKT1, ALAS1, ALDH9A1, ALG6, ALYREF, ANGEL2, ANKIB1, ANKRD11, ANKRD13C, ANKRD17, ANKRD26, ANKRD44, ANKRD52, ANKRD54, ANKRD6, ANTXR1, AOC3, AP1S3, AP3S2, APAF1, APBB2, APC, APLP2, APOM, APPL1, ARAP2, AREG, ARF4, ARF6, ARFIP1, ARG2, ARGLU1, ARHGAP26, ARHGAP39, ARHGAP4, ARHGAP8, ARHGDIA, ARHGEF3, ARID2, ARID4A, ARID4B, ARID5A, ARID5B, ARIH1, ARK2C, ARL14, ARL3, ARL4A, ARMC7, ARMC9, ARRDC2, ARSK, ART5, ASAP1, ASF1A, ASF1B, ASNS, ASPH, ATAT1, ATE1, ATF7IP, ATF7IP2, ATL3, ATOX1, ATP10B, ATP1B1, ATP1B2, ATP6V1D, ATP7A, ATR, ATRNL1, ATXN1L, AUTS2, AXIN1, AXIN2, B3GNT2, B4GALT5, B4GALT6, BAHD1, BAIAP2, BAMBI, BAZ2B, BBC3, BBS2, BBS4, BCAS1, BCL2L10, BCL2L11, BCL7C, BCL9, BCOR, BCORL1, BEX1, BFSP1, BICD2, BMI1, BMP15, BMPR2, BMS1, BNC1, BNC2, BNIP2, BPGM, BPIFC, BRCA2, BRD3, BRD9, BRDT, BRF2, BSCL2, BSPRY, BTAF1, BTG1, BTG2, BTG3, BTK, BZW2, C1QL1, C2CD4B, CABP1, CACHD1, CACNA1H, CACNB1, CADM1, CALM1, CALM3, CAMK2N2, CAMSAP1, CAMSAP2, CAMTA2, CAPN7, CAPRIN1, CAPRIN2, CAPSL, CARD6, CARHSP1, CASP3, CATSPER2, CBFA2T2, CBLN1, CBX2, CBX4, CCDC125, CCDC134, CCDC163, CCDC28B, CCDC40, CCDC6, CCDC63, CCDC69, CCDC74A, CCDC88A, CCDC9, CCM2, CCN1, CCND2, CCND3, CCNI, CCNO, CCNYL1, CCPG1, CD163, CD164, CD24, CD2BP2, CD320, CD55, CD81, CDADC1, CDC14A, CDC25B, CDC25C, CDC27, CDC37L1, CDC42SE2, CDCA7L, CDH2, CDH3, CDK13, CDK20, CDK5R1, CDK5R2, CDK5RAP1, CDK5RAP2, CDK9, CDKL4, CDKN1A, CDKN1C, CDO1, CDR2, CDYL, CEACAM1, CEBPB, CEBPZ, CELF1, CENPC, CENPF, CEP120, CEP170, CEP41, CEP55, CEP89, CEP95, CERT1, CETN2, CFAP36, CFAP52, CGNL1, CHCHD3, CHD1, CHIT1, CHKA, CHML, CHRAC1, CHRNA9, CHRNE, CHRNG, CHSY1, CHUK, CIART, CIRBP, CITED2, CKAP5, CLCN3, CLDN5, CLIP1, CLP1, CLSPN, CLTA, CLTB, CLVS2, CNKSR3, CNN3, CNNM2, CNP, CNRIP1, COASY, COG4, COLGALT2, COMMD3, CPD, CPEB4, CPSF6, CRABP2, CREM, CRK, CRNKL1, CROT, CRTC2, CRYGS, CS, CSAD, CSDC2, CSRNP1, CSRNP3, CSTF2, CTDSP2, CTPS2, CTR9, CTSA, CTSL, CTTNBP2NL, CUEDC2, CUL3, CUL4B, CWC22, CXCL16, CYB5B, CYB5R3, CYFIP2, CYRIA, CYS1, CYTH1, DAAM1, DAZL, DBR1, DBT, DCAF12, DCAF12L1, DCAF13, DCBLD2, DCC, DCP2, DCUN1D5, DDHD1, DDI2, DDIT4, DDIT4L, DDX10, DDX24, DDX27, DDX31, DDX43, DDX46, DDX50, DDX59, DDX6, DENND2C, DENND4C, DEPDC5, DEPDC7, DGAT1, DGKD, DGKE, DHDH, DHFR, DHX9, DIDO1, DIS3L, DLG5, DLGAP2, DLST, DMAC2L, DMRT3, DNAAF1, DNAH11, DNAJB14, DNAJC1, DNAJC18, DNAJC3, DNER, DNPEP, DOCK1, DOCK9, DR1, DRAM1, DRC11, DRC9, DRD3, DST, DTX3L, DUSP1, DUSP10, DUSP16, DUSP22, DUSP26, DUSP7, DUSP9, DVL1, DYDC1, DYNLL2, DYRK2, DYRK3, DZIP3, EBAG9, ECHDC3, ECM2, EDEM1, EEIG1, EFNB1, EFNB2, EFNB3, EFR3B, EGR1, EHBP1, EHD2, EHD4, EIF4E3, EIF4EBP2, EIF5A2, EIF5B, ELAVL2, ELAVL3, ELF1, ELK1, ELK4, ELMO1, EMC6, EMID1, EMILIN2, EML4, EN2, ENC1, ENDOD1, ENDOG, ENO1, ENSA, ENY2, EPC1, EPCAM, EPHB3, EPHX2, EPM2A, EPS8, ERCC4, ERG, ERN1, ERRFI1, ESF1, ETAA1, ETV1, EVL, EXD1, EXD2, EXOC3L2, EXOSC4, EXTL3, EZH1, EZR, F2, FAAH, FADS2, FAM117A, FAM133B, FAM135A, FAM161A, FAM162A, FAM199X, FAM43A, FAM53C, FANCF, FAR1, FAT3, FBXL12, FBXL16, FBXO21, FBXO36, FBXO45, FBXW2, FCGRT, FCHSD2, FEM1A, FEM1B, FEM1C, FERMT2, FGD6, FGF1, FGF4, FGF5, FGF7, FIP1L1, FKBP11, FKBP5, FLVCR1, FLYWCH2, FMR1, FN1, FNDC3A, FNDC4, FNIP2, FOSL2, FOXJ3, FOXK2, FOXM1, FOXO1, FPGS, FRAT2, FRS2, FSCN1, FTH1, FTHL17, FUNDC1, FXR2, FYCO1, FZD4, FZD5, FZD7, FZD8, FZD9, G2E3, GABRP, GADD45A, GADD45B, GADD45G, GADD45GIP1, GAL3ST2, GALNT2, GALT, GAPDH, GAS2L1, GATB, GCC1, GCC2, GCLC, GCM1, GCNT2, GDA, GDAP1, GFER, GFPT1, GGCT, GGNBP2, GINS3, GIT2, GJA10, GLB1L, GLCCI1, GLE1, GLI3, GLIS2, GLIS3, GLMN, GMEB2, GNAI1, GNAQ, GNB1L, GNB4, GNG12, GOLGA8A, GP1BA, GPATCH4, GPR161, GPR50, GPRASP1, GPSM2, GPT2, GRID2, GRIN2D, GRINA, GRIPAP1, GRK2, GRK4, GRM2, GSPT2, GSTA4, GTF2F1, GTF2F2, GTF2I, GTSF1, GYG1, H2AJ, H2BC21, HABP4, HACD3, HARS1, HBEGF, HCCS, HDC, HDHD3, HDLBP, HECTD2, HEG1, HELB, HELQ, HERPUD2, HEXIM1, HIC1, HIC2, HIF1A, HIP1R, HIPK2, HIRA, HIRIP3, HJURP, HLTF, HM13, HMGCL, HMGCS1, HMGN3, HMGN5, HNF1A, HNRNPDL, HNRNPR, HOMEZ, HORMAD1, HS6ST2, HSD17B11, HSD17B12, HSD17B7, HSDL2, HSP90B1, HSPA1A, HSPA1B, HSPA1L, HSPA2, HSPA4L, HSPA5, HSPB1, HSPH1, HTATSF1, IARS1, ICA1L, ICAM1, ICMT, ID1, ID2, ID4, IER3, IER5, IFFO2, IFI35, IFNAR1, IFNG, IFT56, IFT81, IGBP1, IGF2BP3, IGFBP3, IGFBP4, IK, IL17RA, IL7, IMPA1, INA, INCENP, INF2, INSIG1, INSM1, INTS3, INTS6L, INTS8, IP6K2, IPCEF1, IPO11, IQGAP2, IRAK1BP1, IRF1, IRF2BP2, ITGAE, ITPKC, ITPR2, JADE2, JADE3, JAG1, JAK2, JAM2, JAM3, JMJD6, JMY, JUN, KALRN, KANK2, KAT2B, KAZALD1, KBTBD7, KCNC3, KCNJ14, KCNN2, KCTD6, KDM1B, KDM2A, KDM4A, KDM5A, KIF1B, KIF20B, KIF24, KIF26A, KIF2C, KIF3C, KIF4A, KIF5C, KIFC1, KLC4, KLF17, KLHDC1, KLHDC2, KLHL11, KLHL12, KLHL17, KLHL22, KLHL6, KLHL8, KMT2E, KMT5C, KPNA6, KRT28, LACTB, LAMP2, LAP3, LBH, LCK, LCMT2, LDHB, LEF1, LENG1, LENG8, LHFPL5, LHPP, LHX2, LIMA1, LIMCH1, LIMD1, LIN54, LMAN2L, LMNA, LMO4, LPGAT1, LPIN2, LRATD1, LRBA, LRIG1, LRP6, LRR1, LRRC15, LRRC2, LRRC45, LRRFIP1, LRRN4, LSG1, LTA, LTB, LTBP3, LTO1, LYSMD1, LYSMD4, MAB21L2, MACO1, MACROD2, MAD2L2, MAFF, MAGED1, MAGI1, MAMDC2, MAML1, MAN1A2, MAN2A2, MANEA, MAP2K3, MAP3K5, MAPDA, MAPK8, MAPK9, MAPKAPK3, MAPKBP1, MARCHF3, MARCHF5, MARCHF8, MARCHF9, MARVELD1, MAT2B, MATR3, MBD1, MBD3L2, MBD5, MBNL3, MCC, MCM9, MCTS2, MCU, MDC1, MDH1, MED13, MED25, MED30, MEIS2, MEPCE, METTL21A, METTL3, METTL4, MEX3A, MFAP3, MFSD2A, MFSD8, MICU1, MID1IP1, MIDN, MIGA1, MINPP1, MIS12, MKI67, MKNK2, MKRN2, MLEC, MLF1, MLLT10, MLLT11, MLLT3, MMAB, MMP19, MND1, MNS1, MOAP1, MOGAT1, MON1B, MOSMO, MPC2, MPDZ, MPHOSPH8, MPL, MPRIP, MPV17, MRPL1, MRPL13, MRPS11, MRPS6, MSI2, MSL1, MSRB3, MTERF4, MTMR3, MUL1, MVB12B, MXD1, MXI1, MXRA7, MYBL1, MYCN, MYG1, MYH3, MYH9, MYNN, MYO10, MYO5B, MYOM2, N4BP2L1, NAA30, NABP1, NACC2, NANOS1, NANS, NARF, NCBP2, NCEH1, NCF1, NCOA2, NDRG1, NDRG4, NDUFAF4, NDUFB10, NECTIN3, NEFL, NEK8, NEO1, NES, NETO2, NEURL2, NEUROG2, NEXN, NFAT5, NFE2L2, NFE2L3, NFIX, NFXL1, NHERF1, NHSL1, NINL, NKAIN1, NLRP5, NLRP6, NMI, NOD1, NOL8, NOTCH3, NPEPPS, NPPC, NPR3, NPTX1, NPTX2, NQO1, NR2C2, NR2F2, NR4A2, NR6A1, NRARP, NRIP3, NSA2, NSUN7, NT5C2, NT5DC2, NTAQ1, NTMT1, NUPR1, NUSAP1, NXF2, OAT, ODAD4, ODF2, OGA, OGT, OLAH, OOSP1, OOSP2, ORC1, ORC2, OS9, OSGIN2, OTUD3, OXNAD1, P3H1, P4HB, PACC1, PACSIN2, PAF1, PALS1, PANK1, PANX1, PAPOLB, PARD3, PARP12, PARP3, PARP9, PASK, PBX3, PCDH1, PCDH19, PCDH8, PCED1A, PCF11, PCGF6, PCP4L1, PCYT1B, PDCD4, PDCL, PDE3A, PDE3B, PDGFRL, PDK1, PDS5B, PDXDC1, PDZD2, PEG3, PELI1, PELP1, PFKP, PFN4, PGAP1, PGK1, PGM2L1, PGRMC1, PHC2, PHF14, PHF20, PHF21A, PHF7, PHKG2, PHLDA1, PHLDA2, PIAS3, PIDD1, PIGN, PIGU, PIK3CD, PIK3IP1, PIK3R1, PIK3R3, PISD, PKD1L2, PKD2, PKD2L2, PKM, PKP3, PKP4, PLAAT3, PLAGL1, PLCB1, PLCD4, PLEK, PLEKHA1, PLEKHA3, PLEKHA7, PLEKHG1, PLEKHN1, PLIN4, PLK2, PLS3, PLSCR1, PMAIP1, PMPCB, PNISR, PNMA5, PNN, PNRC1, POFUT4, POLE4, POLH, POLR1E, POLR3C, POLR3E, POMC, POR, POU2AF1, POU3F1, POU4F1, PPIH, PPM1D, PPP1R12C, PPP1R16B, PPP1R3C, PPP2R5C, PPP3CB, PPP3CC, PPP4C, PPP4R3A, PPTC7, PQBP1, PRAMEF8, PRCP, PREP, PRICKLE1, PRKACA, PRKCD, PRKD1, PRKDC, PRKN, PRMT2, PRMT6, PROCA1, PROCR, PRPF38A, PRR11, PRR12, PRR18, PSIP1, PSMD9, PSME4, PSMF1, PTBP2, PTCH1, PTDSS2, PTER, PTGER3, PTGER4, PTGES2, PTK2, PTMS, PTPN12, PTPN4, PTPN9, PTPRG, PTTG1, PXN, PZP, QDPR, QTGAL, RAB19, RAB22A, RAB27A, RAB30, RAB31, RAB34, RAB3IL1, RAB43, RAB4A, RAB6A, RAB8B, RABGEF1, RAD17, RAF1, RAI14, RALBP1, RAMP3, RANBP9, RAP2A, RAPGEF2, RAPGEF5, RAPGEF6, RASA2, RASAL2, RASGEF1B, RASGRP4, RASL11A, RASL11B, RASSF10, RASSF3, RASSF4, RB1, RBBP6, RBM10, RBM12, RBM12B, RBM15, RBM17, RBM18, RBM38, RBM39, RBMX, RBSN, RCAN3, RCN2, RDM1, RDX, REEP6, RELL1, RETSAT, RFX2, RFX7, RGN, RGS16, RGS2, RHBDD2, RHBDL3, RHCG, RHOBTB1, RHOBTB2, RHOV, RHPN2, RIC3, RIC8B, RIDA, RILPL2, RIN2, RIOX2, RIPK4, RLBP1, RMDN2, RMI1, RND1, RNF103, RNF128, RNF141, RNF170, RNF19A, RNF20, RNF26, RNF43, RNF6, RNF8, RNGTT, ROBO1, ROCK1, ROMO1, RPGRIP1, RPL39L, RPL7L1, RPP14, RPP25, RPP40, RPS19BP1, RPS6, RPS6KA6, RPUSD2, RRAGC, RREB1, RRM2B, RSPRY1, RTN2, RUMY1, RUNDC3A, RUNX1T1, RWDD2A, RWDD4, RYK, S1PR5, SACK1D, SACS, SAMM50, SAP30, SARM1, SAT2, SAXO6, SBK1, SBNO1, SCAMP1, SCAND3, SCARF1, SCLT1, SCP2, SCYL2, SDC1, SDCBP, SDHD, SEC61A1, SEC63, SELENBP1, SEMA7A, SEPHS2, SEPTIN14, SEPTIN6, SERF2, SERINC3, SERINC4, SERPINE2, SERPINI1, SERTAD1, SESN1, SESN2, SESN3, SETD5, SF1, SF3A2, SFI1, SFMBT1, SGPL1, SGSH, SGTB, SH2D4B, SH3KBP1, SH3RF1, SHB, SHMT1, SHPRH, SHROOM2, SHROOM4, SIAE, SIAH2, SIK1, SKAP2, SKI, SKOR1, SKP2, SLAIN1, SLC10A6, SLC12A6, SLC16A10, SLC16A13, SLC16A14, SLC16A4, SLC19A2, SLC1A5, SLC20A2, SLC25A19, SLC25A23, SLC25A28, SLC25A30, SLC25A33, SLC25A35, SLC25A38, SLC25A42, SLC26A1, SLC26A2, SLC26A3, SLC27A2, SLC27A5, SLC29A2, SLC2A1, SLC2A3, SLC31A1, SLC35A5, SLC35E3, SLC37A3, SLC38A10, SLC39A6, SLC43A2, SLC4A7, SLC52A1, SLC5A3, SLC6A9, SLC9A1, SLCO4A1, SLCO5A1, SLF2, SLK, SMCR8, SNAI2, SNAPC3, SNN, SNRNP48, SNTA1, SNX11, SNX13, SNX9, SOAT1, SOCS7, SOD2, SORBS2, SOWAHA, SOX11, SOX21, SOX4, SP3, SP4, SP6, SPAG5, SPATA21, SPATA24, SPECC1L, SPIN1, SPIN2A, SPN, SPOP, SPRY4, SPTY2D1, SPZ1, SQLE, SQSTM1, SRPK2, SRR, SRRM1, ST6GAL1, ST6GALNAC2, STARD7, STAU1, STC2, STIM1, STK10, STK25, STK40, STMN1, STOX1, STXBP1, STXBP5, STYX, SUGCT, SUMF1, SUPT20H, SURF4, SUV39H2, SYCP2, SYCP3, SYNGR3, SYNJ2BP, SYNM, SYNPO, SYT11, SYVN1, TACR3, TAF10, TAF3, TAF4, TAF8, TAF9, TAFA3, TAGAP, TANC2, TAS1R3, TBC1D1, TBC1D12, TBC1D23, TBCC, TBCD, TBL1X, TCF12, TCF15, TCF20, TCHH, TCL1A, TCTA, TDRD12, TDRD9, TDRKH, TEC, TECPR2, TEKT2, TENT5A, TENT5C, TERF2, TERF2IP, TERT, TESC, TESK2, TEX12, TEX15, TFDP2, TFG, TFPT, TGDS, TGFB2, TGIF1, TGS1, THAP11, THAP12, THAP4, THAP7, THOC1, TIGD3, TIPE2, TIPRL, TKTL1, TLCD3B, TLCD5, TLK2, TMCC3, TMCO2, TMED5, TMEM129, TMEM132C, TMEM158, TMEM160, TMEM161A, TMEM164, TMEM184C, TMEM186, TMEM201, TMEM213, TMEM219, TMEM222, TMEM63A, TMEM79, TMIGD1, TMPRSS11A, TMSB4X, TMTC1, TNFRSF12A, TNFRSF13B, TNFRSF13C, TNFRSF19, TNFSF13, TNNC2, TNPO3, TNRC6C, TOB2, TOLLIP, TOMM34, TOP1MT, TOR1AIP2, TPBG, TPI1, TPM3, TPO, TPP2, TPR, TPRKB, TPST1, TRA2B, TRIB3, TRIM25, TRIM41, TRIM44, TRIM56, TRIM61, TRIM72, TRIM75, TRIP6, TRPM3, TSC22D3, TSC22D4, TSEN2, TSLIG1, TSLP, TSNAXIP1, TSPAN33, TTBK2, TTC14, TTF1, TTK, TTLL11, TTN, TUBA1A, TUBA1C, TUBA4A, TUBB, TUBB2A, TUBB2B, TUBB3, TUBB4B, TUBB6, TUFM, TWF2, TWNK, TXLNG, TXNRD1, TYW2, UBE2A, UBE2D1, UBE2D2, UBE2G2, UBE2R2, UBE2S, UBE2T, UBE2W, UBFD1, UBN1, UBP1, UBXN4, UCHL1, UGDH, UHRF1, UIMC1, UMODL1, UNC13C, UNC50, UNC5B, UPK1A, UPK3B, USP17L5, USP19, USP29, USP32, USP36, USP50, USP9X, USPL1, UTP14A, UTP14C, UTP15, UTP23, UTP6, VASN, VEGFA, VGF, VPS13A, VPS29, WAS, WDR1, WDR27, WDR44, WDR70, WDR76, WEE2, WFIKKN1, WIPF1, WIPI1, WWC1, WWC2, XPO7, YBX2, ZBTB46, ZC2HC1C, ZC3H13, ZC3H18, ZC3H4, ZC3H7A, ZC3HAV1, ZCCHC2, ZDHHC12, ZDHHC20, ZDHHC24, ZDHHC6, ZFAND5, ZFC3H1, ZFP36, ZFP36L1, ZFP36L2, ZFP57, ZFYVE27, ZIC2, ZIM3, ZKSCAN1, ZMIZ1, ZMYM5, ZMYND11, ZMYND19, ZNF260, ZNF276, ZNF318, ZNF394, ZNF414, ZP1, ZSCAN5B, ZSWIM5, ZWILCH, ZXDC

Column: msb201265-s10.xls-Down-regulated-ARHGAP12
Caption: Supplementary File S9
Genes (23): BTRC, CNN3, DNMT3B, FASN, FGFR2, GIT2, GPD2, GSPT1, HSPA4, LETMD1, MTSS1, NEDD4L, NUCKS1, POU2F3, RANBP2, RBM39, SATB1, SEMA4B, SLC12A7, SP1, STK38, TBL1XR1, UCK2

Column: msb201265-s10.xls-Up-regulated-ARID5B
Caption: Supplementary File S9
Genes (29): ARMC9, CDK5RAP2, CEP55, CNNM2, ELAVL2, ETV1, FZD5, HIRIP3, HS6ST2, ICAM1, ID2, INA, IQGAP2, KMT5C, LRRC2, NES, NQO1, NR6A1, PDK1, PFKP, PLEKHG1, PMAIP1, RAF1, RUNX1T1, SBK1, SH3RF1, SPRY4, TRIM44, TTN

Column: msb201265-s7.xls-Down-regulated_genes-Protein_metabolism
Caption: Supplementary File S6
Genes (155): AAK1, ACP1, ALG8, ALS2, ANAPC10, ATG4C, ATG4D, BTRC, BUB1B, CARS2, CCT7, CDC14B, CDK12, CDS1, CFL1, CHM, DDX28, DDX49, DHDDS, DHPS, DMGDH, DNAJC2, DPM1, DUSP12, DUSP6, EEF1B2, EEF1G, EFTUD2, EIF3L, EIF4A1, EIF4B, EIF4E2, EIF4G1, ELOC, ETF1, EXTL3, FARSA, FBXL20, FBXO15, FGFR1, FGFR2, FKBP2, FKBP8, FKBP9, FUBP3, GSK3B, GSPT1, HADHB, HELZ, HNRNPA2B1, HSPA4, HSPA8, IGF2BP1, LATS2, LNPEP, LRPAP1, LRPPRC, LRRC47, MAP2K7, MAP4K4, MAPK1, MRPL30, MRPL39, MRPS27, MRPS6, MTIF3, NAALAD2, NEDD4L, NEK1, NFATC2IP, NOS1, NVL, PAK4, PARP1, PARP2, PCBP1, PCP2, PEF1, PEX1, PIAS4, PIGB, PIGK, PIM1, PPA2, PPIB, PPIC, PPM1A, PPP1CC, PPT2, PREPL, PSMB2, PSMC2, PSMD4, PTPN13, PTPN2, PUM1, RBM14, RBM39, RBM47, RCC2, RNF216, RPL12, RPL13, RPL13A, RPL14, RPL18, RPL3, RPL32, RPL36, RPL36A, RPL7, RPL7L1, RPL8, RPL9, RPLP1, RPS18, RPS24, RPS3A, RPS6, RPS6KB1, RPS7, RSF1, SCAP, SENP3, SET, SLC35A2, SMAP1, SP1, SPCS3, STK16, STK38, SYNCRIP, TFRC, TRIB1, TRIM24, TRIM28, TRIM39, TRIM8, TRIP12, TTLL1, UBE2D3, UBE2E3, UBE2H, ULK1, URM1, USE1, USP1, USP48, USP7, VRK1, WIPI1, WIPI2, YKT6, ZMIZ1, ZNF106

Column: msb201265-s7.xls-Down-regulated_genes-Cell_cycle
Caption: Supplementary File S6
Genes (96): ACTB, ACTR2, ALG13, ALS2, ANAPC10, ANAPC11, BTRC, BUB1B, BUB3, CCN1, CCN2, CCNC, CCND3, CDC14B, CDK12, CDS1, CHM, CLASP1, CORO1B, CORO1C, DNAJC2, DRG2, DYNC1LI2, FASTKD4, FBXL20, FBXO15, FGFR1, FGFR2, FKBP2, FKBP8, FKBP9, FOXE1, FOXN2, GSK3B, GTSE1, HELZ, HIRA, HK2, HMGA2, HNRNPA2B1, IQGAP1, IQGAP3, JDP2, KIF15, KIF20A, L3MBTL2, LATS2, LIG3, MAPK1, MOB4, MSH2, MTSS1, MYH9, NCAPD3, NFATC2IP, NOS1, NR2C2, NUCKS1, OTUD4, PARD6B, PCP2, PDGFA, PEF1, PIM1, PPA2, PPIC, PPP1CC, PTPN13, PTPN2, RAB12, RAB29, RAN, RASGRP2, RBM39, RBM47, RCC2, RPS6KB1, RSF1, SCAP, SET, STAG1, STK38, TOP1, TOP3A, TP53, TRIM24, TRIM28, TRIM39, TRIM8, TUBGCP2, UBE2H, USE1, VRK1, YWHAG, YWHAZ, ZNF106

Column: msb201265-s7.xls-Down-regulated_genes-Nucleic_acid_metabolism
Caption: Supplementary File S6
Genes (154): ADAT2, ADCY9, AEBP2, ALS2, ARID1A, ASH2L, ATF4, ATP5F1D, ATP6V1C1, ATP6V1G1, BUB3, CBX3, CCNC, CDX2, CHERP, CHM, CNOT2, CNOT6, CPEB2, CREB3, CRIP2, CXXC1, DDX28, DDX49, DFFB, DNMT3A, DNMT3B, DYNC1LI2, EFTUD2, EIF4A1, ELOA, ELOC, EXOSC9, FBXL20, FOXE1, FOXN2, FUBP3, GATA6, GATAD2A, GTF2E1, H1-2, H1-4, H2AC25, HAT1, HDGF, HDGFL2, HELZ, HINT3, HIRA, HMGA2, HMGB1, HNRNPA2B1, IGF2BP1, JADE1, JARID2, JDP2, KLF2, KLF5, KLF9, L3MBTL2, LATS2, LDB1, LIG3, MED17, MLLT10, MRPL39, MSC, MSH2, MTF2, MYEF2, NCAPD3, NCBP1, NCOA3, NME1, NR2C2, OVOL1, PARP1, PARP2, PCBD2, PCBP1, PEX1, PIM1, PKNOX1, PNPT1, POLR1H, POLR2I, POLR2J, POU2F3, POU5F1, PPA2, PPP1CC, PPT2, PRPSAP2, PRRC2A, PTBP1, PUM1, R3HDM2, RAD23A, RAD23B, RAD54B, RAN, RAP1A, RARG, RBM14, RBM39, RBM47, RCC2, RFX1, RNASEH2A, RPL8, RPP21, RREB1, RSF1, SATB1, SCAP, SET, SF3B1, SIRT6, SLC25A36, SMARCAD1, SMARCD1, SNRPN, SNURF, SP1, SS18, SYNCRIP, TBX20, TBX3, TCF3, TEAD1, TEAD4, THRA, TLE3, TLE4, TOP1, TOP3A, TP53, TRA2A, TRIM24, TRIM28, UCK2, USP1, USP48, USP7, VPS72, VRK1, WDR36, WWTR1, XPOT, YEATS2, ZBTB40, ZFP91, ZFPL1, ZNHIT1

Column: msb201265-s7.xls-Down-regulated_genes-Mitosis
Caption: Supplementary File S6
Genes (45): ACTB, ACTR2, ALG13, ALS2, ANAPC11, BUB1B, BUB3, CCND3, CDC14B, CDK12, CLASP1, CORO1B, CORO1C, DRG2, GSK3B, HK2, HMGA2, IQGAP1, IQGAP3, KIF15, KIF20A, LATS2, MAPK1, MOB4, MYH9, NCAPD3, NFATC2IP, NOS1, NUCKS1, OTUD4, PCP2, PEF1, PIM1, PPA2, PPIC, PPP1CC, PTPN13, PTPN2, RASGRP2, RCC2, RPS6KB1, STAG1, UBE2H, USE1, VRK1

Column: msb201265-s7.xls-Down-regulated_genes-Chromosome_segregation
Caption: Supplementary File S6
Genes (17): ALG13, ALS2, BUB1B, BUB3, HK2, HMGA2, KIF15, KIF20A, NFATC2IP, NOS1, OTUD4, PIM1, RCC2, STAG1, UBE2H, USE1, VRK1

Column: msb201265-s7.xls-Down-regulated_genes-Nuclear_transport
Caption: Supplementary File S6
Genes (10): AAAS, KPNB1, NUP155, NUTF2, PCBP1, PPIB, PPIC, RAN, RANBP2, TNPO2

Column: msb201265-s7.xls-Down-regulated_genes-Cytokinesis
Caption: Supplementary File S6
Genes (16): ACTB, ACTR2, ANAPC11, DRG2, HK2, IQGAP1, IQGAP3, KIF15, KIF20A, MOB4, MYH9, PCP2, PPIC, PTPN13, PTPN2, VRK1

Column: msb201265-s7.xls-Down-regulated_genes-TCA_cycle
Caption: Supplementary File S6
Genes (5): ACO2, IDH3G, MDH1, SDHC, SUCLG2

Column: msb201265-s7.xls-Down-regulated_genes-Metabolites_and_energy
Caption: Supplementary File S6
Genes (26): ACO2, ADCK1, ATP5F1D, BTRC, CBR1, COX6A1, CYB5R1, CYP20A1, DMGDH, FBXO15, FOXRED2, GPD2, IDH3G, MDH1, NDUFA8, NDUFB10, NDUFB4, NDUFS1, NDUFS4, NDUFS6, NOS1, SCAP, SDHC, SP1, SUCLG2, ZNF106

Column: msb201265-s7.xls-Down-regulated_genes-Intracellular_protein_transport; msb201265-s7.xls-Down-regulated_genes-Protein_transport
Caption: Supplementary File S6
Genes (58): AAAS, ACTB, ACTR2, ALS2, AP2A2, AP3M1, ARF1, BCAP29, CHM, COG6, COPG1, CORO1B, CORO1C, DYNC1LI2, EHD1, GAB1, GLG1, HK2, KDELR2, KIF15, KIF20A, KPNB1, LRPPRC, MYH9, MYO1B, NUP155, NUTF2, NVL, PCBP1, PCNT, PEX1, PIM1, PPIB, PPIC, PTPN13, PTPN2, RAB12, RAB29, RACK1, RAN, RANBP2, RAP1A, RCC2, RIMS3, SCAP, SNX30, SNX5, SSR4, STXBP2, TBC1D9, TNPO2, TRIM28, TRIM39, TRIM8, VPS11, VRK1, WDFY1, YKT6

Column: msb201265-s7.xls-Down-regulated_genes-Chromatin_architecture; msb201265-s7.xls-Down-regulated_genes-Organelle_organization
Caption: Supplementary File S6
Genes (18): ARID1A, CBX3, GATAD2A, H1-2, H1-4, H2AC25, HAT1, HMGB1, L3MBTL2, NCAPD3, RAD54B, SET, SIRT6, SMARCAD1, SMARCD1, SS18, TRIM24, TRIM28

Column: msb201265-s7.xls-Down-regulated_genes-Amino_acid_metabolism
Caption: Supplementary File S6
Genes (18): ACO2, CTBP1, DMGDH, EFTUD2, FASN, FOXRED2, GOT2, GSPT1, IDH3G, NOS1, PRRC2A, PYCR2, SEPHS1, SLC1A1, SLC5A11, SLC6A6, SLC7A6, THRA

Column: msb201265-s7.xls-Down-regulated_genes-Cellular_component_organization
Caption: Supplementary File S6
Genes (50): ACP1, ACTB, ACTR2, ARID1A, CAPZA2, CAPZB, CBX3, CFL1, CLDN4, CORO1B, CORO1C, CRIP2, DYNC1LI2, FGFR2, FOXE1, FOXN2, GATAD2A, GTSE1, H1-2, H1-4, H2AC25, HAT1, HK2, HMGB1, KIF15, KIF20A, L3MBTL2, LATS2, MYH9, MYO1B, NCAPD3, NUP155, PARD3, PDGFA, PDLIM5, RAD54B, RPS6KB1, SET, SIRT6, SMARCAD1, SMARCD1, SS18, STK38, TBC1D9, TLN1, TLNRD1, TRIM24, TRIM28, TUBGCP2, VRK1

Column: msb201265-s7.xls-Down-regulated_genes-Anterior_posterior_axis_specification
Caption: Supplementary File S6
Genes (8): CDX2, FOXE1, FOXN2, KLF2, KLF5, KLF9, NOS1, SP1

Column: msb201265-s7.xls-Down-regulated_genes-Intracellular_signaling_cascade
Caption: Supplementary File S6
Genes (54): ALS2, ARHGAP12, BTRC, CDK12, CDS1, CHM, DAB2, DUSP12, DUSP6, DYNC1LI2, ECT2, EEF1G, ELP1, FBXO15, FGFR1, FGFR2, FKBP2, FKBP8, FKBP9, GAB1, GIPC1, GSK3B, HMGB1, IQGAP1, IQGAP3, LATS2, MAPK1, MYH9, MYO1B, NOS1, PDGFA, PEF1, PLCD1, PLEKHG2, PPA2, PPM1A, PPP1CC, PTPN13, PTPN2, RAB12, RAB29, RACGAP1, RAN, RAP1A, RASGRP2, RPS6KB1, SCAP, SEMA4B, SPSB4, STK38, TRIB1, VRK1, WDFY1, ZNF106

Column: msb201265-s7.xls-Down-regulated_genes-Electron_transport_chain
Caption: Supplementary File S6
Genes (22): ADCK1, ATP5F1D, BTRC, CBR1, COX6A1, CYB5R1, CYP20A1, DMGDH, FBXO15, FOXRED2, GPD2, NDUFA8, NDUFB10, NDUFB4, NDUFS1, NDUFS4, NDUFS6, NOS1, SCAP, SDHC, SP1, ZNF106

Column: msb201265-s7.xls-Down-regulated_genes-Oxidative_phosphorylation
Caption: Supplementary File S6
Genes (7): ADCK1, COX6A1, NDUFA8, NDUFB10, NDUFB4, NDUFS4, NDUFS6

Column: msb201265-s7.xls-Up-regulated_genes-Cell_cycle
Caption: Supplementary File S6
Genes (73): ABL2, CALM1, CALM3, CCND3, CCNI, CCNO, CD2BP2, CDC27, CDC37L1, CDK5R2, CDK5RAP2, CDK9, CDKL4, CENPC, DCC, DIS3L, DR1, DST, EPHB3, ETV1, FBXO36, FGF1, FGF4, FOXO1, GADD45A, GADD45B, GADD45G, HIRA, HMGN3, JAK2, KIFC1, MYBL1, MYCN, MYH9, MYO10, NEO1, NR2C2, NR2F2, ORC1, PDCL, PHC2, PHF21A, PPP3CB, PRKACA, RAB19, RAB27A, RAB4A, RAF1, RAPGEF5, RASGEF1B, ROBO1, RYK, SEPTIN6, SESN1, SESN2, SESN3, SFMBT1, SKP2, TERF2IP, TESK2, TFDP2, TMIGD1, TOB2, TRIM25, TRIM44, TRIM75, TUBB2B, UBE2A, UBE2T, UBE2W, UHRF1, ZFP36L1, ZFP36L2

Column: msb201265-s7.xls-Up-regulated_genes-Nucleic_acid_metabolism
Caption: Supplementary File S6
Genes (107): AEBP2, ARID4A, ARID5B, ASF1B, ATP6V1D, BMI1, CHD1, CITED2, CPEB4, CSTF2, DBR1, DDX31, DHX9, DIS3L, DR1, ELAVL2, EN2, EPC1, ERCC4, ETV1, FMR1, FOXO1, FXR2, GADD45A, GCM1, GLIS3, GPT2, GTF2F1, GTF2F2, GTF2I, H2AJ, H2BC21, HIC1, HIC2, HIRA, HMGN3, ID1, ID2, IGF2BP3, INSM1, KLF17, KLHL8, LEF1, LHX2, LIMA1, LMO4, LRRC2, MAPKBP1, MEIS2, MLLT10, MLLT3, MYBL1, MYCN, NCOA2, NEUROG2, NFAT5, NFIX, NPR3, NR2C2, NR2F2, NR4A2, NR6A1, ORC1, PAPOLB, PARP12, PBX3, PEG3, PHC2, PHF20, PHF21A, PLAGL1, PPP3CB, PRKN, RBM12B, RBM17, RDX, RFX2, RNF19A, RREB1, RUNX1T1, SAP30, SFMBT1, SH3KBP1, SKP2, SLC25A30, SLC25A33, SOX11, SP3, SPOP, SPZ1, TCF15, TCF20, TDRD12, TFDP2, TGIF1, THOC1, TNPO3, UHRF1, USP29, UTP14C, UTP15, ZFP36L1, ZFP36L2, ZFP57, ZIC2, ZMYND11, ZNF260

Column: msb201265-s7.xls-Up-regulated_genes-Intracellular_signaling_cascade
Caption: Supplementary File S6
Genes (54): ABL2, ARHGDIA, CALM1, CALM3, CAPN7, CDK9, CDKL4, DST, DUSP7, EPHB3, ETV1, FBXO36, FGF1, FGF4, GADD45A, GADD45B, GADD45G, GDAP1, HM13, IL7, JAK2, LRRC2, MYCN, MYH9, MYO10, NMI, NR6A1, PACSIN2, PIK3CD, PIK3R1, PIK3R3, PLEKHG1, PPP2R5C, PPP3CB, PRKACA, PRKN, RAB19, RAB27A, RAB4A, RAF1, RAPGEF5, RASGEF1B, RASL11B, RHOBTB2, RHOV, RNF19A, RYK, SNX13, SPRY4, STMN1, TESK2, TOB2, ZFP36L1, ZFP36L2

Column: msb201265-s7.xls-Up-regulated_genes-Apoptosis
Caption: Supplementary File S6
Genes (37): ABL2, ADH7, BNIP2, CASP3, DCC, EBAG9, EPHB3, FMR1, FXR2, GADD45A, GADD45B, GADD45G, GRINA, IL7, JAK2, LIMA1, MYBL1, MYCN, NEO1, PDCL, PEG3, PIK3CD, PKD2, PPP3CB, PRKD1, RAF1, ROBO1, RYK, TESK2, TFDP2, THOC1, TMIGD1, TXNRD1, UBE2A, UBE2T, UBE2W, UNC5B

Column: msb201265-s7.xls-Up-regulated_genes-Signal_transduction
Caption: Supplementary File S6
Genes (112): ABL2, ADAMTS19, ADAMTSL1, ARF6, ARHGAP26, ARHGDIA, CALM1, CALM3, CAPN7, CD164, CDC37L1, CDH2, CDH3, CDK9, CDKL4, CRK, CSTF2, CTSA, DCC, DST, DUSP7, EFNB1, ELAVL2, EPHB3, ETV1, FBXO36, FGF1, FGF4, FOXO1, FRS2, FZD5, FZD7, FZD8, GADD45A, GADD45B, GADD45G, GDAP1, GIT2, GNAI1, GNB1L, GNG12, GRIN2D, GSPT2, HM13, ICAM1, ICMT, IGFBP3, IL7, JAK2, LENG1, LIMA1, LRBA, LRIG1, LRRC2, MYCN, MYH9, MYO10, NCOA2, NEO1, NFAT5, NMI, NR2C2, NR2F2, NR4A2, NR6A1, PACSIN2, PCDH19, PCDH8, PDCL, PDGFRL, PDK1, PHF21A, PIK3CD, PIK3R1, PIK3R3, PLEKHG1, PPP2R5C, PPP3CB, PRKACA, PRKN, PTCH1, PTGER3, RAB19, RAB27A, RAB4A, RAF1, RAPGEF5, RASGEF1B, RASL11B, RHOBTB2, RHOV, RNF19A, ROBO1, RYK, SNX13, SP3, SPRY4, STMN1, TACR3, TESK2, THOC1, TMIGD1, TOB2, TRIM25, TRIM44, TRIM75, TSPAN33, TUFM, UNC5B, VGF, ZFP36L1, ZFP36L2

Column: msb201265-s7.xls-Up-regulated_genes-Cell_communication
Caption: Supplementary File S6
Genes (114): ABL2, ADAMTS19, ADAMTSL1, ARF6, ARHGAP26, ARHGDIA, CALM1, CALM3, CAPN7, CATSPER2, CD164, CDC37L1, CDH2, CDH3, CDK9, CDKL4, CRK, CSTF2, CTSA, DCC, DST, DUSP7, EFNB1, ELAVL2, EPHB3, ETV1, FBXO36, FGF1, FGF4, FOXO1, FRS2, FZD5, FZD7, FZD8, GADD45A, GADD45B, GADD45G, GDAP1, GIT2, GNAI1, GNB1L, GNG12, GRIN2D, GSPT2, HM13, ICAM1, ICMT, IGFBP3, IL7, JAK2, LENG1, LIMA1, LRBA, LRIG1, LRRC2, MYCN, MYH9, MYO10, NCOA2, NEO1, NFAT5, NMI, NR2C2, NR2F2, NR4A2, NR6A1, PACSIN2, PCDH19, PCDH8, PDCL, PDGFRL, PDK1, PHF21A, PIK3CD, PIK3R1, PIK3R3, PLEKHG1, PPP2R5C, PPP3CB, PRKACA, PRKN, PTCH1, PTGER3, RAB19, RAB27A, RAB4A, RAF1, RAPGEF5, RASGEF1B, RASL11B, RHOBTB2, RHOV, RNF19A, ROBO1, RYK, SH3RF1, SNX13, SP3, SPRY4, STMN1, TACR3, TESK2, THOC1, TMIGD1, TOB2, TRIM25, TRIM44, TRIM75, TSPAN33, TUFM, UNC5B, VGF, ZFP36L1, ZFP36L2

Column: msb201265-s7.xls-Up-regulated_genes-Ectoderm_development
Caption: Supplementary File S6
Genes (46): ABL2, ADAMTS19, ADAMTSL1, AEBP2, CDH2, CDH3, CDK5RAP2, CSTF2, DCC, DST, EFNB1, ELAVL2, EN2, ENC1, EPHB3, FGF1, FGF4, FOXO1, GCM1, GLIS3, INA, JAK2, LHX2, LIMA1, LMO4, MAPKBP1, MEIS2, NEFL, NEO1, NES, NEUROG2, NR4A2, PBX3, PCDH19, PCDH8, PHC2, PRKN, RNF19A, ROBO1, RYK, STMN1, TGIF1, TMIGD1, UNC5B, VGF, ZIC2

Column: msb201265-s7.xls-Up-regulated_genes-Nervous_system_development
Caption: Supplementary File S6
Genes (42): ABL2, ADAMTS19, ADAMTSL1, AEBP2, CDH2, CDH3, CDK5RAP2, CSTF2, DCC, DST, EFNB1, ELAVL2, EN2, ENC1, EPHB3, FGF1, FGF4, FOXO1, GCM1, GLIS3, JAK2, LHX2, LIMA1, LMO4, MAPKBP1, MEIS2, NEO1, NEUROG2, PBX3, PCDH19, PCDH8, PHC2, PRKN, RNF19A, ROBO1, RYK, STMN1, TGIF1, TMIGD1, UNC5B, VGF, ZIC2

Column: msb201265-s7.xls-Up-regulated_genes-Mitosis
Caption: Supplementary File S6
Genes (25): CCND3, CCNI, CCNO, CDC27, CDC37L1, CDK5RAP2, CDK9, CDKL4, CENPC, DIS3L, KIFC1, MYH9, MYO10, PDCL, PPP3CB, PRKACA, RAPGEF5, RASGEF1B, SEPTIN6, TUBB2B, UBE2A, UBE2T, UBE2W, ZFP36L1, ZFP36L2

Column: msb201265-s7.xls-Up-regulated_genes-Cell_motion
Caption: Supplementary File S6
Genes (32): ABL2, ARFIP1, ARHGAP8, BFSP1, CDH2, CDH3, CDK9, CDKL4, DCC, DST, ELMO1, ENC1, EPHB3, FGF1, FGF4, JAK2, LHX2, LIMA1, LMO4, MYH9, MYO10, NEO1, PCDH19, PCDH8, PLEKHG1, ROBO1, RYK, SP3, TMIGD1, TSPAN33, TUBB2B, TWF2

Column: msb201265-s7.xls-Up-regulated_genes-System_development
Caption: Supplementary File S6
Genes (53): ABL2, ADAMTS19, ADAMTSL1, AEBP2, CDH2, CDH3, CDK5RAP2, CSTF2, DCC, DST, EFNB1, ELAVL2, EN2, ENC1, EPHB3, ETV1, FGF1, FGF4, FOXO1, GCM1, GLIS3, JAK2, KLF17, LHX2, LIMA1, LMO4, MAPKBP1, MEIS2, MYH9, MYO10, NEO1, NEUROG2, NFE2L2, NFE2L3, PBX3, PCDH19, PCDH8, PHC2, PHF21A, PRKN, RNF19A, ROBO1, RYK, STMN1, TCF15, TGIF1, TMIGD1, TRIM25, TRIM44, TRIM75, UNC5B, VGF, ZIC2

Column: msb201265-s7.xls-Up-regulated_genes-Response_to_stress
Caption: Supplementary File S6
Genes (18): ABL2, CDK9, CDKL4, GADD45A, GADD45B, GADD45G, HSPA2, HSPB1, JAK2, NFAT5, NFE2L2, NFE2L3, NR4A2, PHF21A, PPP3CB, RAF1, TACR3, TESK2

Column: msb201265-s7.xls-Up-regulated_genes-Protein_metabolism
Caption: Supplementary File S6
Genes (81): ABL2, ADAMTS19, ADAMTSL1, AFG2A, ASNS, B4GALT5, CAPN7, CASP3, CDC27, CDC37L1, CDK5R2, CDK9, CDKL4, CHSY1, CSTF2, CTSA, DCC, DDX31, DUSP7, DYRK2, DYRK3, EIF4E3, ELAVL2, EPHB3, EPHX2, ERN1, EXTL3, FBXO36, FRS2, GCNT2, GDAP1, GPT2, GSPT2, HSPA2, HSPB1, ICMT, IGF2BP3, JAK2, KLHL8, MAPKBP1, MEX3A, MRPL13, NEO1, NFE2L2, NFE2L3, NPEPPS, PACSIN2, PDK1, PHF21A, PKD2, PPP1R16B, PPP2R5C, PPP3CB, PREP, PRKACA, PRKD1, PRKN, PRMT2, RAF1, RDX, RIPK4, RNF19A, ROBO1, RYK, SAMM50, SBK1, SKP2, SP3, SPOP, TDRD12, TESK2, TMIGD1, TRIM25, TRIM44, TRIM75, TUFM, UBE2A, UBE2T, UBE2W, USP29, ZMIZ1

Column: msb201265-s16.xlsx-S13_Oct4Down_Combined2_rmEmpty-BUB1B
Caption: Supplementary File S15
Genes (143): AAK1, ACP3, ACSL3, ACTB, ACTN1, ACTR2, ADCK1, AEBP2, ALS2, ARVCF, ASH2L, ATG4D, BCAP29, BCAS3, BIRC6, BTRC, BUB3, CAPZA2, CAPZB, CBX3, CCNC, CDC14B, CDK12, CDS1, CDX2, CERS6, CNOT9, COPS7A, CSDE1, CYB5R1, DDX49, DEDD, DHDDS, DNAJC2, DUSP6, DYNC1LI2, EEF1B2, EIF4E2, ELOA, ENAH, ETF1, FKBP9, G3BP1, GAB1, GABARAPL2, GATA6, GATAD2A, GJA1, GMEB1, GOT2, H1-2, H1-4, HADHB, HDGF, HIRA, HMGA2, HMGB1, IGF2BP1, IQGAP1, JARID2, JTB, KLF2, KLF9, KPNB1, LACTB2, LATS2, LDLR, LIG3, LNPEP, MAP2K7, MAP3K7, MAP4K4, MREG, MRPL30, MTF2, MYH9, NCOA3, NEDD4L, NFATC2IP, NOLC1, NUFIP2, OGA, PAK4, PARD3, PIP4P1, PKNOX1, PLAA, POLR1H, POU5F1, PPP1CC, PPT2, PREPL, RAB29, RAD23A, RARG, RBM14, RCC2, RFX1, RNF138, RPS24, RPS6KB1, SEMA4B, SEPHS1, SET, SETD5, SLC12A2, SLC7A6, SMARCAD1, SMARCD1, SMG7, SPRED1, SPSB4, SS18, STAG1, TBX20, TCF3, TFRC, THEM4, TLNRD1, TMEM106B, TNPO2, TP53, TPD52, TRIB1, TRIM24, TRIM8, TRIP12, TSPAN14, TTC14, UBE2D3, UBE2H, UFM1, ULK1, URM1, USP48, VDAC1, VPS11, VRK1, YWHAG, YWHAZ, ZBTB40, ZFP91, ZNF106
